Paper: PMC3922923
Gene lists read by software from the paper's tables and supplementary files (Rummagene). Names were converted to human gene symbols, whatever the organism studied; row order is not kept.

Column: pone.0088515.s011.txt--gene_HUGO
Caption: S4, and 1,349 genes were likewise DE in the duodenum vs. jejunum tissue (supplementary **Table S5**)  Differentially expressed genes (FDR<0.05) between duodenum and jejunum tissue. (TXT)  Click here for additional data file
Genes (992): ATG2B, DGKQ, ABCC8, OLR1, PYCARD, DIO1, OSR2, GRM4, HMOX1, ACAA2, TENM2, GUCA2A, GPR155, CNDP2, JCHAIN, METTL17, HABP2, TFF3, PRDX4, MUC20, SLC26A6, GPM6B, TSKU, RETN, ACTA1, SGPL1, TMEM176B, TECPR1, ABCG5, DBI, PRF1, APOBEC1, TAP1, FHOD3, CASR, SH3BGR, ANKRD13A, PPARG, ELAPOR1, PARM1, AVPI1, CEBPD, CLIC5, SLC25A38, NEK2, SLC13A2, LTB, ADA, PLCL2, GPATCH2, CFTR, HOXD3, VMAC, ADAMTS13, TLE4, RNF183, SGK3, PPP1R3C, PLCH2, FCER1G, KCNA3, SASH1, PCK2, TPST2, ACOT12, FETUB, SLC35D2, SLC46A1, PAPSS2, NOX4, ITGB4, NPC1L1, ITGA4, RND1, XPNPEP1, DUOX2, ACTC1, TENT4B, F7, KLC2, CPT1B, ELOVL7, GGT5, TBC1D16, PPM1L, TBC1D1, MT2A, FAM234B, TMEM163, ACADSB, MMP14, PCDH15, KIAA0513, GNG11, TOP1MT, STEAP3, TUB, RAPGEFL1, PDZK1, IFIT2, MTMR7, GDA, C7, CHAC1, PGRMC2, UBD, SCARA5, SERPINA1, GPR156, LGALS2, ZNF322, ZFHX3, KRT18, LCN15, CREBZF, WNT9A, SLC27A6, PANX2, NKX3-1, IL17RA, CLGN, EMILIN3, C4BPB, PRDM11, RNF144A, MAL2, TGFBRAP1, SLC27A5, ADARB2, TENT5C, SLC5A4, CHPF, COL8A1, BCL2L15, ZSWIM5, FGD1, FAIM2, CCL19, KIF21B, CKAP4, SLC22A5, CYP2W1, DUSP5, CNR2, USP54, MICU1, CD276, DIXDC1, RASGRP3, CHST4, PYGM, GEN1, FLVCR2, CACNA1D, MAPK10, EXOC6, SEC14L2, WNT11, UGT1A1, RNF213, SLC19A3, AGXT2, GSDME, FAM234A, ATP2B3, BACE2, SLC8A3, TBCEL, SLC4A4, SLC25A27, CEACAM19, STC2, HOMER2, GUCY2C, UNC5B, FTL, LAMC2, ADAMDEC1, SLC27A1, KL, ACBD4, RGS5, CUBN, CENATAC, HK2, GCK, VIL1, FSCN1, PARD6G, ALPK1, CD244, DPEP2, CYP27A1, ACE2, CSNK1G3, AFAP1L2, PNP, B4GALT1, ACACB, IGSF8, SPP1, SLC5A1, SLC25A37, FRMD4B, FN1, SOWAHB, BCAT1, FBXW8, GALK1, RDH11, NHERF1, JAG2, P2RY14, DUSP10, PYY, SLC25A13, GPX4, PI3, DDC, MMP12, ITGA10, NCOA4, SDR16C5, LONRF3, ANKH, SLC15A5, GZMA, PDE9A, MT1A, SLC49A3, SLC1A1, PKIG, SMPX, ANGPT4, DNASE1, SCP2, FAM184A, KCNJ3, IQGAP3, ANO6, ZBTB9, F10, UGP2, AK1, DNAJC6, RADIL, APCDD1, VTN, UGT8, SPTLC2, CCR6, CERS6, CREB3L1, PLB1, CDA, CLCA1, CPNE8, VCL, ALDH1A1, ERGIC1, LIPC, FABP5, CCSER2, BCHE, MEP1A, PRDM16, PSPH, PRR11, HEPACAM2, ADAM17, NDC80, HSD3B7, GCKR, TMIGD1, SWAP70, P2RX4, HOXC4, CTSC, RFLNA, IGSF9, OSMR, C1QTNF4, TAS1R1, HYKK, PDK4, ENOX1, SLC4A7, PADI2, ABCB10, RDH5, BEST4, PPIC, PTGR2, INF2, SLC68A1, MAP1B, CELA1, ERVW-1, NOCT, CD79B, SLC15A2, LRAT, DNAJA1, PNPLA8, FLRT3, ACOX2, SACK1D, EDEM1, FOLH1, XPNPEP2, ARSD, ADM, NEK8, GKAP1, TNFRSF17, FURIN, CPNE2, RFLNB, CXCL17, HTR1D, CXADR, RGS18, PRRT1, TLE1, XKRX, PDE1A, ATP2B1, FAM131B, SHF, NANOS1, FAM111B, HFM1, NEDD4, DRC8, COL9A2, DHRS1, ADCY2, GK, GSPT2, GBP5, RARS1, GIPR, PLXNA2, TST, FXYD3, DUOX1, ERN1, XK, GGT1, MT-ND6, PRXL2B, FNDC1, CCN6, G6PD, SLC28A3, CACNA1E, TP53INP2, GNL3, TSPAN33, SLC6A19, SLC23A1, RASGEF1B, APOM, PCK1, VNN1, ANPEP, GRAPL, CCDC183, GCLM, CFI, ST6GALNAC2, GRAMD1C, RXRG, PYROXD1, GZMB, SLC4A2, IFT22, BMP3, CAMK2N1, PGM5, FICD, CCDC89, ARG2, KCNK5, CYP39A1, CD36, FAS, NAALADL1, ONECUT2, ADAM28, GIP, IGFBP3, PROSER2, OSBP2, SIGLEC1, PLIN4, FAM117B, SRM, HPDL, CLCA2, KCTD17, ALDH1A2, MED8, GDPD2, PHLPP2, HOXB7, S100G, RNF43, RAB30, TM4SF5, SLC2A1, CYSLTR1, TRIM10, RNF144B, CD47, GCG, CD302, NMT2, SULT6B1, SQSTM1, GP2, SLC18A1, MAN2B1, SLC60A2, BST1, ITGB3, CA13, PLIN2, CAV1, XKR9, SLC7A4, CYP1A1, ABCC2, LEAP2, REEP1, ATP8B1, MAMDC4, ARID3C, PRELID2, UPP1, RARRES2, FCRL5, PKP1, NR1H4, SLC36A4, MAOA, TMEM139, FAM3D, SMAGP, FCGBP, PARP11, BPI, PMEL, MEP1B, POPDC1, TOPAZ1, RBP4, RMI1, GPER1, IFNGR1, CDKN3, SNCAIP, OLFML2A, ASPDH, CALB1, ITGB6, CPO, SERGEF, HEBP1, HUNK, KMO, SOSTDC1, CD101, ISM1, PLA2G2A, CCR10, NEUROD1, TLL2, REEP5, SFRP1, F12, TBPL1, CCR2, CPM, CLU, NCAM1, KEL, ACCS, PAX4, CD247, MLLT3, AIFM2, PACSIN3, PPFIA4, GRB7, ABHD4, BAG1, SHTN1, GSTM3, ANXA13, PAPOLB, TRPM6, KALRN, CRIM1, FBXL7, NNT, ZNF215, MCAM, GOT1, ACVR1C, PRDM8, SLC28A1, ABCC3, MT-ND5, MLN, SLC13A1, TRPV5, SLC43A2, KANK4, AKR1C1, PTER, REP15, CYB5A, ITGB5, C9, HOXA7, RIMS2, CR2, SPPL2A, SLC5A12, GGACT, DECR1, PIGR, LBP, CCNA2, FBP1, POLR1F, ANGEL1, NEURL1B, SLC35D1, LDLRAD4, HSD11B1, PNLIPRP2, TCN1, ATRN, SULT1B1, SYTL1, THTPA, REXO2, SUSD2, LIPH, GCLC, ACAA1, ATP1B1, TTC7A, C8G, PPP3CA, GRPR, TRIM40, LRFN3, MRO, GLIS2, SFXN1, PROM2, NEURL1, ALDH5A1, LTF, DAB1, SPR, SLIT1, ILDR1, IRF1, TNN, ENPP5, ACOT11, TMEM229B, MBOAT2, FMNL2, CRAT, GSTZ1, FILIP1L, NT5E, MGAT4A, SLC38A12, RHOBTB3, SLC37A2, GUCA2B, NQO1, XYLT1, PARP2, SLC30A2, PRKG2, ZFAND2A, FKBP11, FTH1, GBP6, NTS, KCNG1, FBLN1, PROC, PEPD, SLC27A4, B2M, ENY2, ADCY5, PANK1, FOXJ1, USP35, PRIM1, NNAT, GPD1, WIPF3, SLC5A9, SAT2, AFF2, FBXO6, ZDHHC2, GLCCI1, SLC39A11, FAM177B, DPRX, NAT8, SLC45A3, PCSK9, SPINK4, DRD1, FZD3, BRAF, CEBPE, RNF141, CA2, CYP26B1, TMEM38B, OTOP3, SPINK1, SLC38A11, SLC16A9, HOXC6, NDRG2, TMEM65, GPT2, CHGB, CHI3L1, GFPT1, PLA1A, ZC3H3, PENK, PHGDH, CS, ENC1, PKD2, PTGR1, SLC25A20, TMEM45B, ENPP7, ADAMTSL3, KLRK1, NAXD, E2F8, SI, SLC36A1, HOPX, SH2B3, CBFA2T3, FAM124A, DHRS4, GPCPD1, SLC47A2, NCALD, AQP8, PRDM5, ATP13A2, PGLYRP2, ZNF697, TSPAN1, DPP4, STIM1, PEDS1, NAIF1, UPK3B, MTCL1, FA2H, HTATIP2, KIAA1671, CFP, ANXA4, KCNH6, UCN3, CUZD1, BHLHA15, RAB38, MAGED1, PRKCE, ASXL3, KCNS3, MEIS2, SLC16A10, IFT74, PHYHIPL, TF, LRRC1, ECI2, ARID3A, TFF2, GFRA3, NFIL3, AQP10, LRRC8E, SAA4, HOXD8, OXCT1, MYL4, RNF180, SETD4, GJB1, ELOVL1, CDC14A, NKX2-2, SLC9A3, TMEM9, HOXB6, FAR2, ANKRD22, RICTOR, TMEM107, KCNIP3, SLC25A36, CA4, POU2AF1, BBOX1, LEF1, SOD1, TYRO3, TSLP, SLITRK3, A1CF, GLYCTK, PMM1, DISP2, HOGA1, THBD, SLC2A6, CCL24, RORA, CA7, PKHD1L1, PTPRD, SIT1, CMTM8, MAPK6, SFTPD, ZNF462, PRKCA, FNIP1, ROBO1, HYAL3, CPT1A, PON2, MUC1, FST, GHRL, RIMS1, CHPT1, TMEM253, SLC26A3, FBXO48, TRPM2, LONRF1, PDX1, INSM1, CLEC2A, SIK1, KCNJ5, HDC, MYL9, GNA14, TNFSF13B, THSD4, TP53I3, SERPINI1, DYNC1H1, FBXO25, EBF3, BAIAP3, CHRM1, CHIA, EPHX1, SLC37A4, KLF7, F2RL1, ROM1, ST6GALNAC6, GPD1L, NOXO1, UGCG, EGLN3, RETNLB, BAIAP2L2, CTSL, LRRC8B, ASS1, TMEM176A, CHPF2, FCRL3, TM4SF20, SGMS1, EAF2, PANX1, CAT, TMEM61, LGALSL, ENTPD5, VWA5A, RND2, SATB2, FZD5, CXCL10, ATOSB, AZGP1, NEFM, PRR15, MET, NDRG1, THOP1, PLEKHB1, MECOM, TMEM86B, TLR9, UGDH, DEF8, MRPL40, CCL4, FLVCR1, ARSJ, CAPN3, GPR37, LDB3, SLC39A14, SCARB1, SLC6A14, WIPI1, C6, ABCB6, MMP13, AGR2, HES4, CCK, HOXA6, DEPDC1B, GSTO1, PGM1, CD96, CCR1, IRAK2, BMP6, TNFRSF11A, TNFSF15, SLC2A8, DUOXA1, PHYH, CDC42BPA, TYW1, CAV2, RIN1, PPFIBP2, ZNF354A, TFR2, VSIG4, WFDC1, PABPC1L, TRH, SMIM24, SLC6A18, IMPDH1, ADGRF1, ZNF608, ANXA10, TRPV6, DAB2, LECT2, TCN2, DDO, SLC25A1, PLS1, SEMA6D, DUOXA2, DERL3, ZBED6, SLC16A13, PIR, ASAH2, OTOP2, MMP9, GABRA4, IL15, MYO7A, MME, GPRC5B, ATOSA, IMPA2, TBC1D14, NRG4, SLC2A7, NYAP1, ARHGAP26, NKG7, TRAK2, NEU3, RAP2A, DNPEP, CDX2, AHCYL2, ATF5, SLC9A6, KCNE1, FAM149A, PAMR1, CTPS2, DPEP1, RNF39, MASP1, ITPK1, BLVRB, LRATD2, SGIP1, ST3GAL2, ELL2, CA9, GOLM1, TIFA, GAN, GLRX, TMEM100, SLC5A8, BAMBI, PCDH1, SLC30A10, DMP1, HIF3A, C8B, TESK2, NPM3, ZBBX, SLC22A13, CHI3L2, SGK2, CLCN1, SELENOP, ATOH1, NAV2, SOCS2, FABP2, PRKAG2, MTCL2, HIGD1A, SEMA5A, MIF, TKFC, NOVA1, GATM, PIK3C2G, ASAP3, CARD14, HOMER1, KRT19, ENPEP, CD99L2, AGT, TRAT1, CD19, E2F3, RNF152, LBH, SLPI, ADM2, SLC15A1, UNC45B, CTSZ, BCAR3, MPP2, GDPD1, EHBP1, SLC41A2, GLS2, MPST, ADGRD1, DOCK8, TMPRSS15, PRAP1, ETV3, OTC, MSL1

Column: pone.0088515.s012.txt--gene_HUGO
Caption: in the Table 1, 1,853 genes were DE between jejunum and ileum tissue (supplementary **Table S6**)  Differentially expressed genes (FDR<0.05) between jejunum and ileum tissue. (TXT)  Click here for additional data file
Genes (1328): IFNGR1, TAGLN, TET3, TMEM130, LAMB2, NFE2L2, RRAD, ARHGEF17, DENND2B, DMPK, LACTB, TRPC3, EIF2AK2, ROBO3, COL4A2, TRIB1, RIMS2, RXRG, ATP2A3, GUF1, DCHS1, USP37, PLCD1, FOXJ2, GGH, ATRN, DKK3, LPGAT1, AQP10, CASQ1, HOXB6, DOCK7, FHL2, SLC45A3, HOXB7, PGK1, CPT1A, ABCD1, CNNM1, IRAK4, TWF1, ATL2, PLCB4, FAM110B, RBPMS, SLC29A3, CA4, DNA2, CAT, CCL8, NBAS, DGKG, CA11, ELL3, SFXN1, KCNK5, GPR39, SOX6, DIO1, ADGRG6, CBX4, PTBP3, KCNH6, PGM5, SCAMP5, LCT, RAB23, THNSL1, SALL2, DDO, GLG1, HSD17B6, CERCAM, MAP3K2, FGF19, ACTA1, AK2, HSPE1, FANCL, TTC13, PIGN, FNBP4, XPNPEP2, HTR4, GSTO1, EAF2, CD248, HOXB5, TACC2, PHLDA3, SYT2, NAALADL1, SYT13, FAM43B, KCNMA1, IFT22, SLC39A4, SLC7A9, LGI4, CDC42EP3, NFIX, DAB2, ITGB6, SLPI, LTBP2, FADS2, RIC3, SSX2IP, REM1, GRAMD1C, NFE2L3, CD99L2, STOX1, NUFIP2, KCNA5, MAP1LC3A, CBX5, GBP5, LRRC58, GPR15, LGALS1, ATP8B3, PRR15, MOGAT1, LPAR3, FGF14, FAABTP, RPS27L, PFN2, POF1B, NPAS1, KLHL29, APOA1, SPINK1, PTPRN, FAF1, GSDMC, COPZ2, TTC3, VMAC, KCNJ13, PWWP3B, CILP2, CACNA2D1, KIF21A, GRIK5, MKI67, SFRP2, OAF, CORO7, MCAM, SIGLEC1, ITPK1, TNFAIP6, ACACB, ENOX1, KCNN2, DIPK1B, NEFM, TEC, CSPG4, ADAM11, SOBP, DDC, ACTN2, HSD11B2, P2RY13, DOK1, CCDC85B, SLC20A2, POU2F3, CUZD1, EMILIN1, AFF4, GCG, CHGB, RAB27B, RELCH, HSPB7, HBB, ADGRL1, KCNMB1, SYT12, EPHX1, ZFHX4, JPH4, MRAS, HSPA12B, IGFBP6, FNDC4, AMPH, GPRIN3, MYH10, CHD5, AGPAT3, PSD, ST14, AFAP1, GFRA3, MEOX2, TFF2, SORBS1, SRF, PLEKHM2, ITGA5, SPP1, SVIL, HENMT1, SLC7A10, BHLHA15, PPARA, ROM1, ITPR2, AKAP9, RARS1, RC3H2, MRAP2, LCN15, GBP6, SESN1, DES, CENPF, SFRP1, RAB8B, ZBBX, XIAP, GLS, EMP2, APOA4, TNXB, TFDP2, GCA, ABAT, AQP7, WDR7, NABP1, PMEL, EPM2AIP1, KCNT2, CCN1, CERS6, SLC2A11, HERPUD1, BNC2, FAM169A, SOX17, SLC5A4, ZBTB47, PRKCA, SH3PXD2A, REEP1, RNF180, MDH1, MTM1, ABRAXAS1, GNAI1, NXN, SPTLC3, NINL, FAM89A, DRD1, ANGPTL1, FILIP1L, ATG10, XPR1, SLC22A13, FGFBP1, NFATC1, TMEM86B, ACSL3, TKFC, CAP2, ATP1A3, TIMP1, MROH7, SPTB, ANKS6, CSGALNACT1, TRIM47, ERBIN, C1QTNF1, TUBB4A, IL2RA, SLC2A6, DCP2, CIB2, RTN4, SNX7, RBP2, CUBN, DUOXA2, NKX3-2, SMOC1, APBB1, EMILIN3, AQP11, NTN5, CDH13, PPP1R13L, RAVER2, IHH, TFEB, SLC44A4, C4BPA, HABP4, RAMP1, MS4A1, NR2C2, APC2, FAM120C, MYL4, SBF2, CNN1, SLC45A4, PADI2, FABP2, FHL3, PHLDA1, PAPPA2, SHPRH, CPEB4, DNASE1, GK5, ABCB9, MYADM, PLXNA3, CNOT12, NPTX1, NUMBL, NRIP1, CCL21, ASXL2, ATP1A4, RNF144A, UPP2, TMEM220, PNCK, TMEM62, SGCA, LGALS3, FPGT, SHANK1, MGAT5, NCS1, TGM2, ADRA2A, OTC, AOC3, HOXD3, SDK1, NEIL2, RRAS, FBLN5, PCDHB15, PUS7L, PYGM, OLFML2B, ZNF827, CD14, CARMIL1, DUSP1, CALD1, PTPRZ1, SLC2A7, PC, NEXN, CALHM6, ATP8A1, SLC5A9, SLX4, A4GNT, UHMK1, PCOLCE, PLN, CASP6, LRAT, NCAPD3, ALDOA, SBNO1, BPNT1, ASB2, GABRA4, GALC, GLYCTK, KLHL3, RIMBP2, SGMS2, SLC6A14, PTGDR2, TM4SF5, NCKAP5L, TSHZ2, ENPP7, GRB7, CNDP1, CREB3L2, CLIP2, HSPB6, CALB1, MTARC2, HR, SETBP1, UBR1, FLVCR1, DSPP, MT1A, BCO1, ARL5B, PRICKLE2, SDR16C5, BBX, PRRG1, CCDC87, ROBO1, ALDH5A1, ADARB2, IL1RAP, SPATA20, RIN2, BRIP1, GLCE, ERC1, CA7, HERC2, SGK2, MYO5C, CHST10, MAP3K15, IER3, CLCN1, SLC25A4, CARD14, SEMA4G, FAM124A, ST6GAL1, TRIP6, PRRT1, NLGN2, HSPB8, C4BPB, FEZ1, PCSK1N, NRXN2, TMEM163, SLC27A6, SPIRE2, F2RL1, ITPKB, PNLIPRP2, FH, PLCB1, SLC2A8, S100B, ZBTB4, PIGR, RGS22, GPR37, BUB1B, AFF1, SLC25A12, PPP1R14A, CACNB1, ARL15, SLC37A2, FOXN3, ADA, LINGO1, CD19, SULF2, CCL20, EDEM1, POPDC1, UCHL1, AMER1, ETV4, MME, PLEKHG5, CEP57L1, CCR10, GPR20, FNDC1, SLC39A14, AK1, CCDC8, PNPT1, GPR155, PRDX4, RASA2, BHLHE40, MAPT, TTC27, VIPR1, DYNC2I2, KIF20B, ALDH1A2, ITIH5, PRDM16, PAX5, SATB2, HOXB2, DPEP1, SULT6B1, ARG2, PDE5A, TCF7L2, LCAT, MESP1, HSD17B4, SELENBP1, BPI, SLC6A3, GALNT12, CLDN10, NDRG1, REEP6, LRRC4B, COL8A1, ALDH4A1, GRPR, STARD5, RASGRP2, MET, SPDL1, URGCP, COLGALT2, PHOSPHO1, AHCYL2, SRCIN1, KIF18A, NBL1, RPS6KA2, AMOT, KYAT1, ITGB4, CENATAC, NT5M, ZNF423, DUSP3, TNFRSF17, CPO, UMPS, TRIB3, COL5A2, LMTK1, TSPO, RNF157, ELOVL6, CABLES2, ARHGEF26, DPYSL3, ZBTB34, HOXB3, BAG2, CA14, SLC25A16, GAL, FUT8, TNFSF15, MOGAT2, CACNA1C, NFATC4, ABCG5, HOXB9, EPS8, GCKR, SOD1, RASGEF1B, SACK1C, DENND4A, FAM117B, SUOX, CD1E, SLIT1, MYB, LIX1, TMEM65, LCOR, HAND1, DAPK1, TPM1, PPP1R12C, SLC25A23, CHN2, DNAJB5, RIDA, SLC24A4, RSPO3, SLC26A3, ABCB6, SLC41A2, SLC26A6, GLRX, CAPN13, ACER3, SDSL, FHOD3, CKAP5, IQCJ-SCHIP1, ITGA2, NCCRP1, TMIGD1, MSMB, CDX2, GPC1, CSF3, TTLL6, LRFN1, EPB41L3, PKP1, PRMT3, SREBF2, BRI3BP, FRZB, PPP1R15A, RAB27A, SPARCL1, FAIM2, ZDHHC8, TM7SF3, NYAP1, ZMYM4, LYPD6, SLC2A2, PKD1, MEIS2, NR1H4, GALNT18, TSPAN1, ORMDL1, ETV1, SLC9A7, WFIKKN2, LEAP2, FMNL2, ZSCAN20, IVD, PTGR1, NTNG1, SLC27A5, GOLGA3, MEGF9, DUOXA1, OTOP2, OSBPL5, RBPMS2, S100G, PFKFB1, LATS1, CAPN2, CFL2, TLCD1, SLC1A1, HEBP1, SMARCD3, CYB5A, TMEM61, LRP3, SULT1B1, NCOA2, SLC4A3, FBXO31, ARHGEF18, SGCB, MTUS2, PDK4, ZNF300, HELB, EBF4, RALGAPA1, RP2, PTGIS, PRR15L, PALM, MAMLD1, THNSL2, PTAFR, C9, KLB, GFAP, TTPA, SNX30, LTB4R2, USP34, CYP1A1, PTGR2, AKR1C1, BLM, NPC1, TRPM6, ENTPD5, PAQR5, PDP2, ZBED6, PRKG2, SLC25A21, CACNB2, RAD54L2, SATB1, PCDHGA9, RAB3IL1, DDX21, CX3CL1, TLX2, RETNLB, TPM2, SGPL1, CNTFR, ALDOB, WRN, LRIG2, SEC14L2, CAND2, PCK1, KIFC3, COL6A1, GPX2, MBOAT2, ZP3, CAPN1, GCLC, SSH2, HSPA4L, DNAH1, PGRMC2, NTN1, PRELID2, ARHGAP20, ATF6, VIM, CPM, PDZRN4, CA12, OTUD4, PI3, GALNT1, CAV1, PCSK4, FERMT2, DHRS1, DSTN, AKTIP, ACOX1, MFAP5, AMN, SPOCK3, ADAM33, XK, FHIP2A, DAGLA, DGKA, CASP3, GSTT1, SOX12, SPRY4, CACNB3, SAMD8, ART3, PSPH, GALM, MT2A, DHX57, LRP11, CRYAB, CYP2W1, PRLR, TENT5C, PLIN4, SLIT2, NTRK3, KLHDC8B, PPP1R3B, GIP, TSPOAP1, CHRD, BST1, SELENOI, SLC60A2, COL5A1, RARA, MS4A12, XYLB, SLC25A43, PEX11A, SEC24A, ADAT2, FZD7, SH3BP5, KCNH2, TRAFD1, BBS12, CPNE2, KCNN4, DHRS4, ADRA1D, TPPP, SLC25A38, MTMR7, LTBP3, CREB3L3, KYNU, B3GNT5, MSRB3, MEP1A, SACK1E, MMP11, AGAP3, ZNF24, GLTPD2, BDH2, THBS3, KCNIP4, RAB42, ZFHX3, ASAH2, TLR2, ABCG2, OSBPL10, PLK3, S1PR2, PLCD3, ZNF462, TNRC18, ITM2C, PAX9, PGLYRP2, MAPK4, ZFP91, ELN, ITGB1BP2, TP53BP1, ACTG2, ACOT12, NEFL, TUBA8, INF2, ANO1, MMP1, LRRC19, PPM1L, ABCC8, STBD1, KANK3, SPRED3, RNF128, HOXB8, MLEC, PACSIN3, VMO1, OSBPL1A, LPCAT3, BAIAP2, LMAN1, GJC2, LIMS2, SCD5, S100A2, SMTNL2, PPP1R3C, UBR3, ST6GALNAC1, TMED8, FRS2, SLC46A1, ANPEP, PALLD, PLCL2, ARPC1A, NIPSNAP1, BARX2, CEND1, TMEM176B, GSTM3, TMEFF2, GPLD1, MSMO1, STIMATE, GHR, CYP2D6, TNFRSF11B, CNKSR3, FOLR2, CUL4B, CLDN5, NOL4, MAFF, RARG, DPY19L1, PSME2, TSPAN2, NR3C1, RUSC2, HMBOX1, CAPN5, OXSR1, PYY, ADGRB2, HSP90B1, SMO, NR0B2, DPP6, LYPD1, PHACTR3, ALDH1A1, AMIGO2, MYOM1, HYCC2, MAP7D1, PDZD2, TMEM33, C1QTNF3, CLVS2, VPREB3, TOX, PCGF5, MACC1, FOLH1, IL17B, HSD17B12, CMAS, ASS1, KLF2, CAMK1, KIAA1755, ABCB10, SERTAD4, ISX, APOC3, CR2, IQGAP2, CCDC80, ENTREP3, TP53I11, SAA4, JPH2, C1QL4, NR4A1, ETNK2, GCLM, ABCA1, PROS1, CRISPLD2, DEGS1, ACSS1, MGP, PERP, OBSL1, RCN3, DCAF10, SOCS7, BEND6, PMM1, MESP2, XPO1, ELOVL5, WDR54, SNCA, PGAP1, FAM131B, NR6A1, CYP27A1, IGSF9, EPDR1, TM7SF2, CTIF, VAT1, CCS, GATA4, USF3, ENPP4, CD59, IFT88, ENO4, CDHR1, PNISR, ATP6V0D1, IL22RA1, CCL24, ACAP3, ERMP1, SLC7A8, CDCA2, BOK, ACVR1C, RGMA, PTPRS, UPK3A, GLI2, VPS13A, EBF3, NECAB3, TENT5B, TRIM72, HOXA9, ETHE1, RTN4RL1, RILPL1, RBL1, HOXD4, NOX1, PDLIM3, IL27RA, TENM2, HSPA5, ROS1, GAS6, CBL, TMPRSS15, CD274, SRPK3, TENT5A, HOXD8, SEC24D, AVL9, COL1A1, DBN1, CLDN15, ZC3HAV1L, L1CAM, RNF183, ACSF2, CITED2, GEN1, PDX1, MED13, SCARB1, GEM, EML4, DLG4, WWC2, SFN, INPP4B, FXYD1, HAUS6, S1PR3, MGAT4A, OSR2, SH2D6, PLXDC1, BRCA2, TNPO1, ZMYND15, TLL2, LIMA1, CHRDL2, ITPRIP, DDIT4L, PRPH, CEP152, MED1, TTC22, MAN1A2, LRRC10B, THSD4, RCAN1, GNB5, MUC4, PITPNM2, RIPK3, RTN1, KCNQ4, SLC35G1, GCNT3, CXCL16, ZBTB38, HBM, C5, RIN1, BCAM, COL6A2, MYO1C, ZNF445, ANXA10, SETD7, HSPD1, SLC15A2, CAVIN3, SEZ6L2, SACK1D, GPHRB, CSRP1, ACTN1, RABEPK, WDR75, FAM149A, UGT2A3, FSCN2, A1CF, TP73, HINT3, PMS1, MYL9, PPIF, KMT2A, TEX14, ARHGEF19, CCDC92, HOXA7, ZDHHC17, MGLL, GAPT, CPXM2, PHIP, FN3K, PAPSS2, FKBP10, LDHA, PHLPP2, DEGS2, RFESD, ATP2B1, KIF1A, CDKN1A, SLC35D1, PTPRR, ACADSB, TMEM171, CDH2, RDH16, SCARA3, SLC41A1, TNS4, HRC, HTATIP2, SOSTDC1, RHOJ, PPARG, ONECUT2, SIPA1L2, TFRC, CLSTN3, CRISPLD1, TFAP2A, ATP6V0A4, ZSWIM5, SPARC, OTULINL, NEDD4, ADAM17, ABCA3, GALNT16, ZNF385D, FBXL4, GHRL, NPR1, FNDC3A, HAND2, GCOM1, CPT1B, HADH, PCYOX1, EDA, CD86, PEDS1, GSDME, SLC30A1, RNF213, CLMN, SLC6A18, CASQ2, PDLIM4, KDM7A, SLC22A17, DNAJC21, TCF7L1, EIF2AK4, PLAC9, SH3TC1, SNRNP200, CCDC9B, FABP6, CPE, CHFR, AKAP12, SMTN, TBC1D9, SLC35A5, HSD17B11, FUT3, JCHAIN, ROR2, ZZEF1, BGN, APOB, VPS37D, RELL1, TET2, P3H2, SLC19A3, SELENON, ANGPTL2, HDAC5, MAMDC4, N4BP3, MTHFR, CNR2, MAPRE3, EDEM3, NTS, SIDT1, JAZF1, RET, SEL1L, PDK3, NUDT4, ATP1A2, BCL9L, TTC7B, MAPK8IP1, TPPP3, NDRG4, PDZRN3, CLCN4, THSD1, ZBTB43, SOX13, EFEMP2, SH3BGR, ZNF703, DACT3, DARS2, TMEM255B, FCRLA, TMCO4, GGN, KIF12, CLDN23, SLC25A36, ADGRF1, MATN4, MAP1B, SORBS2, EHD2, ATM, CASP10, MTSS2, SIRAL2, TMTC3, PLSCR4, BLTP3A, ARHGAP6, ARHGAP1, ABCC2, TMEM117, CKM, LRRC8E, SUSD2, ADAMTSL5, DHCR7, CLINT1, EGLN3, NEURL1B, AGO1, NUCB2, CCK, ATP8B1, OSBP2, SCGB1A1, F13B, TMEM35A, DYNC1H1, SLC4A4, GAS2L3, ENO3, CTH, TNFSF13B, NRSN1, FLNC, RHBDF1, DPYSL2, BBOX1, TMEM59L, IDNK, RIC1, ACOT11, ERCC6L2, FICD, TSPAN18, PTPRD, ASAP3, RASL12, MLN, SLC15A1, AHDC1, METRNL, ATP10A, ATP2B3, TAGLN2, DUSP6, ANXA13, POPDC2, SLC8A3, GJA5, UBR2, TCEAL8, CTSL, ANXA6, GRB14, SLC30A5, IGFBP5, LZTS2, TINAGL1, C1QTNF2, DEPP1, ADCY4, IFT140, PPA1, CSDC2, CDON, ZKSCAN8, FADS3, PLB1, TUB, TBC1D5, ULK1, OSBPL7, HOXA6, CPNE8, IGSF10, ZKSCAN1, PPAT, PEAK1, SORBS3, LRP4, NTM, AGPAT5, ALAS2, PM20D1, NARF

Column: pone.0088515.s008.txt--Reference_Gene_name
Caption: novel isoforms (at least one splice junction is shared with a reference transcript, supplementary **Table S2**)  Potentially novel isoforms detected in the different tissues by using Cufflinks v2.0.1 [20] . Cufflinks constructed a minimum set of transcripts per locus that best described the reads in the dataset allowing the identification of alternative transcription and splicing events [20]. The isoforms presented at least one splice junction shared with a reference transcript.(TXT)  Click here for additional data file
Genes (208): SLC11A1, TDRD1, ZBTB34, NTRK2, MYOM1, PODXL, CD276, PERM1, PTPRS, NOM1, PI3, ZBTB44, DLK1, LOXHD1, IL17RD, HEG1, TEX14, PABIR2, ARHGAP21, CCDC40, ABCF1, CCDC12, DSCAML1, RAVER1, ELP4, FLG2, CFAP74, MAP3K2, ARHGAP36, SSBP2, BACH2, DOT1L, THSD7A, LIPG, ANKRD61, USP40, YJU2B, CLNK, ARHGAP20, TNXB, TDRD12, MED13, PDE8A, MYO1H, SYNE2, ZMIZ1, TLE6, USF3, WDR33, UNCX, HAGH, SLC38A11, PKN3, CHRNA1, TIAM2, TRMT1, ISM2, NDUFS4, P4HA2, SLC4A10, OR4K5, MAP3K12, PPP2R5D, ANTXRL, MAP7D3, GMNC, MKI67, OR9I1, SEMA6D, TASOR2, ODAD1, PLCH2, RNF31, WASF3, MROH2A, MXRA5, SVIL, ZNF212, MUC16, VSIG8, TOM1L1, GOLGA2, HNRNPLL, NEK10, DNTTIP1, ATXN2, MORC1, TP53I11, BEND2, ALPK1, CFAP43, SYNJ2, SYCE1L, TEX26, RALGAPA1, SPINK5, MMP27, NUDT7, PIK3R2, TAF4, ZNF541, GOLGA4, STARD9, ADGB, S100PBP, OLAH, GLYATL2, IMPG1, WDR24, AFF4, ADGRF3, TIMELESS, SOHLH1, PFKP, P4HTM, LINS1, LZTR1, SPAG17, LRRC63, FNDC7, TFEB, ENO4, LONRF1, NEXN, EP300, COL4A3, FRMD1, NLN, APCDD1, ADAMTS20, ADGRD2, MEGF11, RFPL4B, USP25, ITGA10, NOTCH3, COL16A1, ATF7IP, CLEC10A, DCLRE1A, MIB2, HNRNPDL, FXR1, MECOM, SMG7, HJURP, WDR90, DCAF17, ARAP1, TSEN2, LRRC36, SPTY2D1, CCDC24, SPACA6, MARK2, CHL1, ZNF445, ATRNL1, ADAM10, SCAF11, FANCE, ECT2L, CIT, GLYR1, CHD2, ZGLP1, ZNF684, KIF13A, GLI4, GTF3C6, REEP3, KIF26B, ATP11B, RBM26, PAX4, CELSR3, POLR1E, RTF1, TSPAN16, NPHP4, HYI, AGAP3, SH2D6, CFAP44, FXYD4, PALM3, CLASP2, TIAM1, FASTK, TMCO5A, WBP2NL, EML6, RIPOR3, B3GNT4, HMBOX1, SMARCA1, CRYBG3, PAPOLA, WDFY4, RBM20, BTBD16, AKAP9, CEP250, TP73, BAZ2A, TRRAP, TTYH1, DPPA4
